Paper: PMC9205630 (part 2 of 4)
Source: Rummagene, which extracts columns of genes from supplementary tables. Genes are given as human symbols even where the study used another organism, and not in the table's order.

Column: Table_4.xlsx-Memory_B_diff-gene_name
Caption: Click here for additional data file
Genes (823): ACTB, ACTG1, ACTR2, ADAM28, ADAR, ADD3, ADPGK, AFF3, AFTPH, AHNAK, AIMP1, AKAP13, AKAP9, ANAPC16, ANKRD11, ANKRD12, ANKRD36C, ANKRD44, ANP32B, ANXA1, ANXA2, ANXA4, ANXA6, AP1S3, APBB1IP, APPL1, ARAP2, AREG, ARF4, ARGLU1, ARHGAP24, ARHGDIB, ARID1B, ARID4B, ARID5B, ARL4A, ARL6IP1, ARL6IP5, ARLN, ARPC1B, ARPC2, ARPC3, ARPC5, ASH1L, ASXL1, ATF4, ATF7IP, ATM, ATOSA, ATP2B1, ATP5F1E, ATP5MC2, ATP5MC3, ATP5ME, ATP5MG, ATP5MK, ATP5PO, ATP6V0B, ATP6V0E1, ATRX, B2M, BACH1, BANK1, BAZ1A, BBX, BCL2, BCL2A1, BCLAF1, BDP1, BHLHE40, BIRC3, BLK, BLOC1S2, BOD1L1, BPTF, BTF3, BTG1, BTG2, C12orf57, C19orf53, CALHM6, CALM1, CALM2, CALM3, CALR, CAPG, CAPZA1, CAPZB, CAST, CCL3, CCL4, CCL5, CCNL1, CCR7, CD19, CD1C, CD22, CD27, CD37, CD40, CD48, CD52, CD69, CD74, CD79A, CD79B, CD83, CD86, CD99, CDC42, CDK12, CDK13, CDKN1A, CDKN1B, CDV3, CENPC, CEP350, CFAP97, CFL1, CHD1, CHD2, CHD4, CHD7, CHD9, CHMP1B, CHPT1, CIB1, CIRBP, CITED2, CKLF, CKS2, CLEC2D, CLIC1, CMC1, CNOT6L, CNTRL, COBLL1, COMMD6, CORO1A, COTL1, COX4I1, COX6A1, COX6B1, COX7A2L, COX7C, COXFA4, CRCP, CREBRF, CREM, CRIP1, CRIP2, CSNK1G3, CST7, CTSH, CTSS, CTSW, CXCR4, CXXC5, CYB561A3, CYB5A, CYBA, CYCS, CYRIB, DAPP1, DBF4, DBI, DCK, DDAH2, DDIT3, DDIT4, DDX17, DDX21, DDX24, DDX39B, DDX3X, DDX3Y, DDX5, DHX36, DNAJA1, DNAJB1, DNAJC10, DUSP1, DUSP10, DUSP2, DYNC1H1, DYNLL1, EAF2, EDF1, EEA1, EEF1A1, EEF1B2, EEF1D, EEF1G, EGR1, EIF1, EIF1B, EIF2AK2, EIF3A, EIF3E, EIF3F, EIF3G, EIF3K, EIF4A1, EIF4A3, EIF4B, EIF4G2, EIF5, EIF5A, ELF1, ELF2, ELOF1, EMB, EMP3, EPB41, EPC1, ERH, ERP29, EVI2B, EVL, EZR, FAM107B, FAM133B, FAM177A1, FAU, FBL, FCER2, FCRL2, FMNL1, FNBP1, FNBP4, FNIP1, FOS, FOSB, FTH1, FTL, FUS, FXYD5, G0S2, GABARAP, GADD45B, GADD45GIP1, GAPDH, GAPT, GCC2, GHITM, GMFG, GNAI2, GNAS, GNG11, GNG7, GNLY, GOLGB1, GPATCH8, GPBP1, GPR183, GPSM3, GPX4, GRB2, GRN, GSTK1, GTF3A, GYPC, GZMA, GZMB, GZMH, H2AZ1, H3-3A, H3-3B, H4C3, HBA1, HBA2, HBB, HERPUD1, HES1, HIGD2A, HINT1, HLA-A, HLA-B, HLA-C, HLA-DMA, HLA-DPA1, HLA-DPB1, HLA-DQA1, HLA-DQB1, HLA-DRA, HLA-DRB1, HLA-DRB5, HLA-E, HMGB1, HMGB2, HNRNPA2B1, HNRNPA3, HNRNPC, HNRNPD, HNRNPDL, HNRNPF, HNRNPH1, HNRNPK, HNRNPU, HOPX, HP1BP3, HSP90AA1, HSP90AB1, HSP90B1, HSPA1A, HSPA4, HSPA6, HSPA8, HSPB1, ICAM1, ICAM3, ID3, IDS, IER2, IER5, IFI16, IFI30, IFT57, IKZF3, IL32, ILF3, IMP3, INSIG1, INTS6, IQGAP1, IRF1, IRF2BPL, ISG15, ITGA4, ITGB1, ITGB2, ITM2B, ITM2C, ITSN2, JAK1, JCHAIN, JMJD1C, JUN, JUNB, JUND, KAT6A, KDM5A, KHDRBS1, KLF10, KLF2, KLF6, KLK1, KLRB1, KMT2A, KMT2E, KPNA2, KTN1, LAPTM5, LBH, LCP1, LDHA, LDHB, LEPROTL1, LGALS1, LIMD2, LITAF, LMNA, LSM14A, LSP1, LST1, LTB, LUC7L3, LY6E, LY9, LYZ, MAP3K1, MAP3K2, MAP3K7CL, MARCKS, MARCKSL1, MBNL1, MDM4, MEF2A, MEF2C, MIS18BP1, MKNK2, MORF4L1, MPHOSPH8, MS4A1, MT-ATP6, MT-CO1, MT-CO2, MT-CO3, MT-CYB, MT-ND1, MT-ND2, MT-ND3, MT-ND4, MT-ND4L, MT-ND5, MTDH, MTFP1, MTPN, MYADM, MYC, MYCBP2, MYL12A, MYL12B, MYL6, MYLIP, MZB1, MZT2A, MZT2B, N4BP2L2, NACA, NAMPT, NAP1L1, NBPF14, NCF1, NCOA3, NCOR1, NCOR2, NDUFA1, NDUFA6, NFE2L2, NFKBIA, NFKBID, NFKBIZ, NIN, NINJ1, NIPBL, NKG7, NKTR, NOP53, NPM1, NR3C1, NR4A1, NR4A2, NSA2, NSD1, NSD3, NUB1, NUCLEOLIN, NUFIP2, NXT1, OAZ1, ODF2L, OFD1, OGA, ORAI2, OSBPL8, OSER1, OST4, OSTC, PABPC1, PAK2, PAPOLA, PARP14, PCBP2, PCM1, PCSK7, PDE4B, PDIA3, PDLIM1, PELI1, PF4, PFDN5, PFN1, PHACTR1, PHF20, PHF3, PIK3R1, PIKFYVE, PIM2, PIM3, PKN2, PLAAT4, PLAC8, PLEK, PLP2, PMAIP1, PNISR, PNN, PNOC, PNRC1, POLE4, POLK, POLR1D, POLR1F, POU2F2, PPA1, PPBP, PPIA, PPIB, PPIF, PPIG, PPM1K, PPP1CB, PPP1R14A, PPP1R15A, PPP1R18, PPP4R3A, PRDM2, PRDX1, PRELID1, PRKCB, PRKDC, PRP4K, PRR13, PRR7, PRRC2C, PSIP1, PSMA1, PSMA2, PSMB9, PSME1, PSME2, PTBP3, PTMA, PTP4A2, PTPN1, PTPRC, PWP1, PYCARD, RAB11FIP1, RAB7A, RAC2, RACK1, RAD21, RALGPS2, RAN, RASGRP2, RB1CC1, RBM25, RBM3, RBM38, RBM39, RBM8A, RBX1, REL, RESF1, RGCC, RGS1, RGS16, RGS2, RHOF, RHOG, RHOH, RIPOR2, RNF19A, RNF213, RNMT, ROCK1, RPL10, RPL10A, RPL11, RPL12, RPL13, RPL13A, RPL14, RPL15, RPL17, RPL18, RPL18A, RPL19, RPL21, RPL22, RPL22L1, RPL23, RPL23A, RPL24, RPL26, RPL27, RPL27A, RPL28, RPL29, RPL3, RPL30, RPL31, RPL32, RPL34, RPL35, RPL35A, RPL36, RPL36A, RPL36AL, RPL37, RPL37A, RPL38, RPL39, RPL4, RPL41, RPL5, RPL6, RPL7, RPL7A, RPL8, RPL9, RPLP0, RPLP1, RPLP2, RPS10, RPS11, RPS12, RPS13, RPS14, RPS15, RPS15A, RPS16, RPS17, RPS18, RPS19, RPS2, RPS20, RPS21, RPS23, RPS24, RPS25, RPS26, RPS27, RPS27A, RPS27L, RPS28, RPS29, RPS3A, RPS4X, RPS4Y1, RPS5, RPS6, RPS7, RPS8, RPS9, RPSA, RSF1, RSL1D1, RSL24D1, RSRC2, RSRP1, RTF1, S100A10, S100A11, S100A4, S100A6, S100A8, S100A9, S1PR4, SAMSN1, SARAF, SAT1, SBDS, SCAF11, SDCBP, SEC61B, SEC61G, SEC62, SECISBP2L, SEM1, SEPTIN6, SEPTIN7, SERBP1, SERF2, SERPINB9, SERTAD1, SET, SETD2, SF1, SF3B1, SF3B2, SFPQ, SH3BGRL, SH3BGRL3, SHPRH, SINHCAF, SLAMF1, SLC25A6, SLC2A3, SLC38A1, SLC43A2, SMAP2, SMARCB1, SMC3, SMC5, SMCHD1, SMDT1, SNRPD2, SNRPF, SNU13, SNW1, SNX3, SOCS1, SOCS3, SON, SP100, SP110, SP140, SPCS1, SPEN, SPIB, SQSTM1, SRP14, SRP72, SRRM1, SRRM2, SRSF11, SRSF2, SRSF3, SRSF4, SRSF5, SRSF7, SSR2, SSR3, SSR4, ST13, STK17B, STK4, STMN1, STRBP, STX11, SUB1, SUMO2, SWAP70, SYF2, SYK, SYNGR2, TAF1D, TAF7, TAGAP, TAGLN2, TANK, TAOK3, TAX1BP1, TBCA, TCEA1, TCF25, TCF4, TERF2IP, TGIF1, TGOLN2, THRAP3, THUMPD1, TKT, TLE5, TLK1, TLN1, TMA7, TMBIM6, TMEM123, TMF1, TMSB10, TMSB4X, TNFAIP3, TNFRSF13B, TNFSF9, TOMM20, TOMM7, TPI1, TPM3, TPR, TPT1, TRA2A, TRA2B, TRAF4, TRAF5, TRAPPC1, TRIR, TSC22D3, TTC3, TTN, TUBA1A, TUBA1B, TUBB, TUBB4B, TUT4, TXN, TXNIP, TYROBP, UBA52, UBALD2, UBB, UBC, UBE2I, UBE2N, UBL5, UBXN1, UCP2, UFC1, UFM1, UPF2, UQCR11, UQCRB, UQCRH, USP15, USP34, USP8, UTRN, UVRAG, UXT, VAMP8, VAPA, VIM, VPREB3, VPS13C, WAC, WASF2, WSB1, XAF1, XBP1, YBX1, YPEL3, YPEL5, YWHAZ, ZBTB20, ZBTB7A, ZC3H13, ZC3H15, ZEB2, ZFC3H1, ZFP36, ZFP36L1, ZFP36L2, ZNF207, ZNF292, ZNF331, ZNF33A, ZNF638, ZNF644, ZNF92, ZRANB2

Column: Table_4.xlsx-Monocyte_diff-gene_name
Caption: Click here for additional data file
Genes (904): A1BG, ACAP2, ACTB, ACTG1, ACTR2, ACTR3, ADM, AHNAK, AIF1, AIMP1, AKAP9, ALDH2, ALOX5AP, ANKRD12, ANP32B, ANXA1, ANXA2, ANXA5, AP1S2, AP2S1, APLP2, APOBEC3A, APOL6, AREG, ARF6, ARGLU1, ARHGDIB, ARL4A, ARL4C, ARL6IP4, ARL6IP5, ARPC1B, ARPC2, ARPC3, ARPC4, ARPC5, ARRB2, ASAH1, ATF3, ATP13A3, ATP1B3, ATP2B1, ATP5F1B, ATP5F1E, ATP5MC2, ATP5MC3, ATP5MF, ATP5MG, ATP5MJ, ATP5MK, ATP5PB, ATP5PF, ATP6V0B, ATP6V0D1, ATP6V0E1, ATP6V1F, ATRX, AVPI1, B2M, BACH1, BASP1, BAZ2B, BCAS2, BCL2A1, BCLAF1, BDP1, BHLHE40, BID, BIRC3, BLVRB, BNIP2, BNIP3L, BPTF, BRI3, BRK1, BST2, BTF3, BTG1, BTG2, C12orf57, C1orf56, C5AR1, CALCOCO2, CALHM6, CALM1, CALM2, CALR, CAMLG, CANX, CAP1, CAPG, CAPZA1, CAPZA2, CAPZB, CARD16, CASP1, CAST, CCL20, CCL3, CCL3L1, CCL4, CCL4L2, CCL5, CCNI, CCNL1, CCT8, CD14, CD302, CD37, CD3D, CD3E, CD44, CD46, CD47, CD48, CD52, CD53, CD68, CD69, CD7, CD74, CD83, CD99, CDC42, CDC42EP2, CDC42EP3, CDC42SE1, CDV3, CEBPB, CEBPD, CEP350, CFD, CFL1, CFP, CHCHD10, CHCHD2, CHD1, CHMP1B, CHURC1, CIAO2B, CIRBP, CIRSR, CITED2, CKS2, CLEC12A, CLEC2B, CLEC4E, CLIC1, CLK1, CLTA, CMC1, CMTM7, CNBP, CNOT6L, COMMD6, COPE, CORO1A, COTL1, COX17, COX4I1, COX5B, COX6A1, COX6C, COX7C, COXFA4, CREBRF, CREM, CRIP1, CRTAP, CSDE1, CSF3R, CSGALNACT2, CSNK1A1, CST3, CST7, CSTA, CTNNB1, CTSC, CTSD, CTSS, CTSZ, CUTA, CUX1, CWC15, CXCL16, CXCL2, CXCL8, CXCR4, CYBA, CYBB, CYCS, CYP1B1, CYTIP, DAZAP2, DBI, DCP2, DDIT3, DDIT4, DDX17, DDX24, DDX39B, DDX3X, DDX3Y, DDX5, DEFA3, DEK, DMXL2, DNAJA1, DNAJB1, DNAJC15, DNAJC7, DNTTIP2, DRAM2, DRAP1, DUSP1, DUSP2, DYNC1H1, DYNLL1, EEF1A1, EEF1B2, EEF1D, EEF2, EFHD2, EGR1, EID1, EIF1, EIF1B, EIF2A, EIF2S3, EIF3A, EIF3E, EIF3F, EIF3H, EIF3K, EIF4A2, EIF4A3, EIF4B, EIF4E, EIF4G2, EIF5, ELF1, ELOB, EMB, EMILIN2, EML4, EMP3, ENO1, ENSA, EREG, ERGIC3, ERN1, ERP29, EVI2A, EVI2B, F13A1, FABP5, FAM204A, FAU, FBL, FCER1G, FCGR1A, FCGR3A, FCN1, FERMT3, FGL2, FGR, FKBP1A, FLNA, FMNL1, FNBP1, FNBP4, FNIP1, FOS, FOSB, FPR1, FTH1, FTL, FUS, FXR1, FXYD5, FYB1, G0S2, G3BP2, GABARAP, GADD45B, GAPDH, GBP2, GCC2, GCH1, GDI2, GGNBP2, GIMAP7, GLA, GLIPR1, GLRX, GNAI2, GNAQ, GNAS, GNG5, GNLY, GOLGA4, GOLGB1, GPCPD1, GPR183, GPR35, GPR84, GPX4, GRB2, GSTK1, GSTO1, GSTP1, GUK1, GZMA, GZMB, GZMH, H2AZ1, H3-3A, H3-3B, HADHA, HAX1, HBA1, HBA2, HBB, HBEGF, HCAR3, HCK, HCST, HEBP2, HERPUD1, HES1, HIF1A, HLA-A, HLA-B, HLA-C, HLA-DMA, HLA-DMB, HLA-DPA1, HLA-DPB1, HLA-DQA1, HLA-DQA2, HLA-DQB1, HLA-DRA, HLA-DRB1, HLA-DRB5, HLA-E, HMGB1, HMGB2, HMGN2, HMOX1, HNRNPA1, HNRNPA3, HNRNPC, HNRNPD, HNRNPDL, HNRNPF, HNRNPH1, HNRNPR, HNRNPU, HP1BP3, HSBP1, HSP90AA1, HSP90AB1, HSP90B1, HSPA1A, HSPA1B, HSPA5, HSPA6, HSPA8, HSPB1, HSPD1, HSPH1, ICAM1, ICAM3, ID2, IER2, IER3, IER5, IFI16, IFI30, IFI6, IFITM2, IFITM3, IGSF6, IK, IL1A, IL1B, IL1RN, IL32, INSIG1, IQGAP1, IQGAP2, IRF1, ISG15, ISG20, ITGA4, ITGB2, ITM2B, JAK1, JMJD1C, JUN, JUNB, JUND, KDM6B, KHDRBS1, KLF10, KLF2, KLF6, KLRB1, KMT2E, KRAS, KRT10, KTN1, LACTB, LAMTOR1, LAMTOR4, LAP3, LAPTM5, LCP1, LDHA, LEPROTL1, LGALS2, LGALS3, LIMD2, LITAF, LMNA, LRRFIP1, LRRK2, LSM8, LSP1, LST1, LTB, LY6E, LY86, LYZ, MAFB, MAP1LC3B, MAP2K3, MAP3K1, MAP3K2, MARCKSL1, MARCO, MBNL1, MCL1, MEF2C, MEGF9, METTL9, MID1IP1, MIS18BP1, MNDA, MORF4L1, MPHOSPH8, MS4A6A, MS4A7, MSL3, MSN, MT-ATP6, MT-CO1, MT-CO2, MT-CO3, MT-CYB, MT-ND1, MT-ND2, MT-ND3, MT-ND4, MT-ND4L, MT-ND5, MT1X, MT2A, MTDH, MTPN, MTSS1, MX1, MXD1, MYADM, MYL12A, MYL12B, MYL6, MYLIP, MYO1F, MZT2B, NACA, NAMPT, NBPF14, NBPF19, NCF1, NCF2, NDUFA1, NDUFA11, NDUFA12, NDUFA13, NDUFA2, NDUFB11, NDUFB2, NDUFB5, NDUFB9, NEDD8, NFE2L2, NFKBIA, NFKBIZ, NINJ1, NIPBL, NKG7, NOP10, NOP53, NPC2, NPM1, NR4A2, NR4A3, NRG1, NSA2, NSD3, NUCKS1, NUCLEOLIN, NUP214, NXT1, OAS1, OAZ1, OAZ2, OGFRL1, OLR1, OSBPL8, OSER1, OSM, OST4, OSTC, PABPC1, PAK2, PARK7, PARP14, PCBP1, PCBP2, PCM1, PF4, PFDN4, PFDN5, PFN1, PGAM1, PGD, PGK1, PHACTR1, PHF3, PIK3R1, PILRA, PIM3, PLAC8, PLAUR, PLBD1, PLD3, PLEK, PLIN2, PLP2, PNISR, PNN, PNRC1, POLR1D, POLR1F, POLR2L, POMP, PPA1, PPBP, PPDPF, PPIA, PPIB, PPIF, PPP1CB, PPP1R15A, PRDM1, PRDX1, PRDX5, PRELID1, PRKCB, PRP4K, PRPF40A, PRRC2C, PSAP, PSMA2, PSMA4, PSMA7, PSMB1, PSMB3, PSMB8, PSMB9, PSME1, PSME2, PTEN, PTGS2, PTMA, PTP4A2, PTPN6, PTPRC, PTPRE, PTRHD1, PTX3, PYCARD, RAB11FIP1, RAC1, RACK1, RAD21, RAP1B, RBM25, RBM3, RBM39, RBP7, REL, RETN, RGCC, RGS1, RGS18, RGS2, RHOA, RHOB, RHOC, RHOG, RILPL2, RIOK3, RIPK2, RNASE2, RNASET2, RNF114, RNF130, RNF144B, RNF213, RNF7, RNH1, ROCK1, RPL10, RPL10A, RPL11, RPL12, RPL13, RPL13A, RPL14, RPL15, RPL17, RPL18, RPL18A, RPL19, RPL21, RPL22, RPL22L1, RPL23, RPL23A, RPL26, RPL27, RPL27A, RPL28, RPL29, RPL3, RPL30, RPL32, RPL34, RPL35, RPL35A, RPL36, RPL36A, RPL36AL, RPL37, RPL37A, RPL38, RPL39, RPL4, RPL41, RPL5, RPL6, RPL7, RPL7A, RPL8, RPL9, RPLP0, RPLP1, RPLP2, RPS10, RPS11, RPS12, RPS13, RPS14, RPS15, RPS15A, RPS16, RPS17, RPS18, RPS19, RPS2, RPS20, RPS21, RPS23, RPS24, RPS25, RPS26, RPS27, RPS27A, RPS27L, RPS28, RPS29, RPS3A, RPS4X, RPS4Y1, RPS5, RPS6, RPS7, RPS8, RPS9, RPSA, RRBP1, RSL1D1, RSL24D1, RSRC2, RSRP1, RTN3, S100A10, S100A11, S100A12, S100A4, S100A6, S100A8, S100A9, SAMHD1, SAMSN1, SAP18, SARAF, SAT1, SCAF11, SCAND1, SDCBP, SEC11A, SEC61B, SEC61G, SEC62, SELENOK, SEPTIN7, SERBP1, SERF2, SERPINA1, SERPINB1, SERTAD1, SET, SETX, SF1, SF3B1, SF3B2, SFPQ, SGK1, SH3BGRL3, SH3GLB1, SH3KBP1, SHOC2, SHTN1, SKIL, SKP1, SLC11A1, SLC25A3, SLC25A5, SLC25A6, SLC2A3, SLC3A2, SLTM, SMAP2, SMCHD1, SMDT1, SNAI1, SNRPB, SNRPG, SNW1, SOCS3, SOD2, SON, SP100, SP110, SPAG9, SPCS1, SPI1, SQSTM1, SRGN, SRP14, SRP72, SRP9, SRRM1, SRRM2, SRSF11, SRSF2, SRSF3, SRSF4, SRSF5, SRSF7, SRSF9, SSB, SSR2, STAU1, STK17B, STK4, STMP1, STX11, STXBP2, SUB1, SULT1A1, SYF2, SYNGR2, TACC1, TAF1D, TAF7, TAF9, TAGAP, TAGLN2, TALDO1, TAOK3, TAX1BP1, TBXAS1, TCEA1, TCF25, TERF2IP, TGFB1, TGFBI, TGIF1, TGOLN2, THBS1, TIMP1, TIPARP, TKT, TLE5, TLN1, TMEM107, TMEM123, TMEM160, TMEM167A, TMEM176A, TMEM176B, TMEM258, TMEM59, TMSB10, TMSB4X, TNF, TNFAIP2, TNFAIP3, TNFAIP6, TNFRSF1B, TNFSF10, TNFSF13B, TNRC6B, TOMM20, TOMM7, TOP1, TPI1, TPM3, TPPP3, TPR, TPT1, TRA2A, TRA2B, TRIR, TRMT112, TSC22D3, TSPO, TUBA1B, TUBA4A, TUBB4B, TXN, TXNIP, TYMP, TYROBP, UBA52, UBB, UBC, UBE2D3, UBE2L6, UBXN1, UBXN4, UCP2, UQCR10, UQCR11, UQCRB, UQCRH, UQCRQ, USP15, USP16, USP3, UTRN, UXT, VAMP5, VAMP8, VCAN, VIM, VNN2, VPS13C, VPS28, VPS29, WARS1, WBP11, WTAP, XRCC5, XRN2, YBX1, YBX3, YME1L1, YTHDC1, YWHAB, YWHAZ, ZEB2, ZFAND5, ZFP36, ZFP36L1, ZFP36L2, ZFYVE16, ZNF106, ZNF267

Column: Table_4.xlsx-Naive_B_diff-gene_name
Caption: Click here for additional data file
Genes (733): ACAP1, ACTB, ACTG1, ACTR2, ADAM28, ADAR, AFF3, AHNAK, AIF1, AKAP13, AKAP9, ALG13, AMD1, ANKRD11, ANKRD12, ANKRD44, ANP32B, ANXA1, APPL1, ARAP2, AREG, ARF1, ARF4, ARF6, ARGLU1, ARHGDIB, ARID4A, ARID5A, ARID5B, ARL4A, ARL4C, ARPC2, ARPC3, ARPC5L, ASH1L, ATF4, ATF7IP, ATM, ATP2B1, ATP5F1B, ATP5F1D, ATP5F1E, ATRX, B2M, BACH1, BANK1, BBX, BCAS2, BCL2, BCL2A1, BCL7A, BCLAF1, BDP1, BHLHE40, BIN2, BIRC3, BNIP2, BOD1L1, BPTF, BTF3, BTG1, BTG2, C12orf57, C12orf75, C19orf53, C1GALT1, C1orf56, C9orf78, CALHM6, CALM1, CALM2, CALR, CAPZA1, CAST, CCL4, CCL5, CCNI, CCNL1, CCR7, CD247, CD37, CD3D, CD3E, CD3G, CD40, CD44, CD48, CD52, CD55, CD69, CD7, CD74, CD79A, CD79B, CD83, CD99, CDC42, CDC42SE1, CDK12, CDK13, CDV3, CEBPZ, CENPC, CEP95, CFL1, CHD1, CHD4, CHD7, CHD9, CHMP1B, CHPT1, CIRBP, CITED2, CKS2, CLEC2D, CLIC1, CMC1, CNOT6L, CNTRL, COBLL1, COMMD6, CORO1A, COTL1, COX4I1, COX5B, COX6A1, COX6C, COX7C, CREBRF, CREM, CSDE1, CSNK1G3, CST3, CST7, CSTB, CTSS, CTSW, CWF19L2, CXCR4, CYBA, CYCS, CYLD, CYTIP, DBI, DDIT4, DDX17, DDX21, DDX24, DDX39B, DDX3X, DDX3Y, DDX5, DDX6, DHX36, DNAJB1, DNAJB6, DNTTIP2, DRAP1, DUSP1, DUSP2, DYNLL1, EAF2, EEF1A1, EEF1B2, EEF1D, EEF1G, EEF2, EGR1, EIF1, EIF1B, EIF2S2, EIF3A, EIF3E, EIF3F, EIF3G, EIF3H, EIF3K, EIF3L, EIF4A2, EIF4A3, EIF4B, EIF4G2, EIF5, ELF1, EML4, EPB41, EPC1, EPSTI1, ERP29, EVI2B, EZR, FAM107B, FAM111B, FAM133B, FAM3C, FAM53C, FAU, FCRL1, FNBP1, FNBP4, FOS, FOSB, FOXP1, FTH1, FTL, FUS, FXYD5, FYB1, G0S2, G3BP2, GADD45B, GAPDH, GCC2, GGNBP2, GMFG, GNAS, GNG11, GNLY, GOLGA4, GOLGB1, GPATCH8, GPBP1, GPR183, GPSM3, GPX4, GRB2, GTF3A, GZMA, GZMB, GZMH, H2AC6, H2AZ1, H3-3A, H3-3B, H4C3, HBA1, HBA2, HBB, HCST, HERPUD1, HES1, HIGD2A, HINT1, HLA-A, HLA-B, HLA-C, HLA-DMA, HLA-DPA1, HLA-DPB1, HLA-DQA1, HLA-DQA2, HLA-DQB1, HLA-DRA, HLA-DRB1, HLA-DRB5, HLA-E, HMGB1, HMGB2, HNRNPA0, HNRNPA1, HNRNPA2B1, HNRNPC, HNRNPD, HNRNPDL, HNRNPF, HNRNPH1, HNRNPK, HNRNPR, HNRNPU, HOPX, HP1BP3, HSD17B11, HSP90AA1, HSP90AB1, HSPA1A, HSPA1B, HSPA5, HSPA6, HSPA8, HSPB1, HSPE1, HSPH1, HVCN1, ICAM3, ID2, ID3, IDI1, IDS, IER2, IER5, IFI16, IFITM2, IFRD1, IFT57, IKZF1, IKZF3, IL2RG, IL32, IL4R, IL7R, ILF3, INPP5D, IQGAP1, IRF1, IRS2, ISCU, ISG15, ITGB1, ITM2A, ITM2B, ITSN2, JAK1, JCHAIN, JMJD1C, JPT1, JUN, JUNB, JUND, KAT6A, KDM6B, KHDRBS1, KIF5B, KLF2, KLF3, KLF6, KLRB1, KMT2A, KMT2C, KMT2E, KPNB1, KTN1, LAPTM5, LBH, LDHB, LGALS1, LIMD2, LITAF, LRRFIP1, LSM7, LSM8, LSP1, LTB, LUC7L3, LY6E, LYAR, LYZ, MACF1, MAP1LC3B, MAP3K8, MARCKS, MARCKSL1, MBNL1, MDM4, MEF2C, MGAT4A, MIS18BP1, MORF4L1, MPHOSPH8, MRPL54, MS4A1, MT-ATP6, MT-CO1, MT-CO2, MT-CO3, MT-CYB, MT-ND1, MT-ND2, MT-ND3, MT-ND4, MT-ND4L, MT-ND5, MTPN, MYADM, MYCBP2, MYL12A, MYL6, MYLIP, MYO1F, MZT2B, N4BP2L2, NACA, NAMPT, NAP1L1, NCOA3, NCOA4, NCOR1, NCOR2, NDUFB11, NEDD8, NEMF, NFE2L2, NFKBIA, NFKBIZ, NIN, NIPBL, NKG7, NKTR, NOP53, NOSIP, NPM1, NR3C1, NR4A1, NR4A2, NSA2, NSD1, NSD3, NSMCE3, NUCKS1, NUCLEOLIN, NUFIP2, NXT1, OAZ1, OGA, OSBPL8, OSER1, OST4, PABPC1, PAK2, PARP14, PCBP2, PCDH9, PCM1, PCNP, PCSK7, PEBP1, PF4, PFDN5, PFN1, PHACTR1, PHF20, PHF20L1, PHF3, PHIP, PIK3IP1, PIK3R1, PIM1, PIM2, PKN2, PLAC8, PLEK, PLPP5, PMAIP1, PNISR, PNN, PNPLA8, PNRC1, POLR1F, POMP, POU2F2, PPBP, PPDPF, PPIA, PPIB, PPP1R10, PPP1R12A, PPP1R15A, PPP4R3A, PRDM2, PRDX1, PRKCB, PRP4K, PRPF40A, PRR13, PRRC2C, PSIP1, PSMA7, PSME1, PTGER4, PTGES3, PTMA, PTP4A2, PTPN1, PTPRC, PWP1, RAB11FIP1, RAC2, RACK1, RAD21, RALGPS2, RAN, RB1CC1, RBL2, RBM25, RBM26, RBM3, RBM38, RBM39, RBM5, RBX1, REL, RESF1, REV3L, RGCC, RGS1, RGS2, RHOA, RHOH, RIPOR2, RLF, RNF19A, RNF213, RNGTT, RNMT, ROCK1, RORA, RPL10, RPL10A, RPL11, RPL12, RPL13, RPL13A, RPL14, RPL17, RPL18, RPL18A, RPL19, RPL21, RPL22, RPL22L1, RPL23, RPL23A, RPL24, RPL26, RPL27, RPL27A, RPL28, RPL29, RPL3, RPL30, RPL31, RPL32, RPL34, RPL35, RPL35A, RPL36, RPL36A, RPL36AL, RPL37, RPL37A, RPL38, RPL39, RPL4, RPL41, RPL5, RPL6, RPL7, RPL7A, RPL8, RPL9, RPLP1, RPLP2, RPS10, RPS11, RPS12, RPS13, RPS14, RPS15, RPS15A, RPS16, RPS17, RPS18, RPS19, RPS2, RPS20, RPS21, RPS23, RPS24, RPS25, RPS26, RPS27, RPS27A, RPS28, RPS29, RPS3, RPS3A, RPS4X, RPS4Y1, RPS5, RPS6, RPS7, RPS8, RPS9, RPSA, RSF1, RSL1D1, RSRC2, RSRP1, S100A10, S100A11, S100A4, S100A6, S100A8, S100A9, SARAF, SAT1, SBDS, SCAF11, SEC61G, SEC62, SECISBP2L, SELL, SEPTIN6, SEPTIN7, SERF2, SERTAD1, SET, SETD2, SETX, SF1, SF3B1, SF3B2, SFPQ, SH3BGRL3, SKP1, SLC25A3, SLC25A36, SLC25A5, SLC25A6, SLC2A3, SLC38A1, SLC39A10, SMAP2, SMC3, SMCHD1, SMDT1, SNX29, SON, SP100, SP110, SPEN, SQSTM1, SREK1, SRRM1, SRRM2, SRSF11, SRSF5, SRSF7, SSR4, STIM2, STK17B, STK4, STMN1, SUB1, SUN2, SYF2, SYNE2, SYNGR2, SYPL1, TAF1D, TAF7, TAX1BP1, TBCA, TCEA1, TCF25, TCL1A, TERF2IP, TGIF1, TGOLN2, THRAP3, TLE4, TLE5, TLN1, TMA7, TMBIM6, TMEM107, TMSB10, TMSB4X, TNFAIP3, TNRC6B, TOMM20, TOMM7, TPM3, TPR, TPT1, TRA2B, TRIR, TRMT112, TSC22D3, TSPYL2, TTC3, TTN, TUBA1A, TUBA1B, TUBB4B, TUT4, TXNIP, TYROBP, UBA52, UBB, UBE2L3, UBXN1, UBXN4, UCP2, UFC1, UPF2, UQCRB, UQCRH, USP15, USP16, USP34, USP8, UTRN, UXT, VAPA, VIM, VPS13C, VPS29, VPS37B, WASF2, WBP11, WHAMM, WIPF1, WTAP, XRN1, YBX1, YBX3, YME1L1, YPEL5, YTHDC1, YWHAB, YWHAZ, ZC3H15, ZEB2, ZFP36, ZFP36L1, ZFP36L2, ZNF292, ZNF296, ZNF331, ZNF33A, ZNF430, ZNF644, ZNF800

Column: Table_4.xlsx-Naive_CD4_diff-gene_name
Caption: Click here for additional data file
Genes (568): AAK1, ABRACL, ACAP1, ACTB, ACTG1, AHNAK, AKAP9, ALOX5AP, ANKRD11, ANKRD12, ANKRD44, ANP32B, ANXA1, ANXA5, AREG, ARGLU1, ARHGAP15, ARHGDIB, ARID4B, ARID5B, ARL4C, ARPC3, ASH1L, ATF4, ATF7IP, ATM, ATP5F1B, ATP5F1E, ATP5IF1, ATP6V0E1, ATP6V1G1, ATRX, B2M, BAZ1A, BCLAF1, BHLHE40, BIRC2, BIRC3, BPTF, BTF3, BTG1, BTG2, C12orf57, C1orf56, CALM1, CALM3, CALR, CAMK4, CAPZB, CARD16, CAST, CCDC59, CCL4, CCL5, CCNDBP1, CCNH, CCNI, CCNL1, CCR7, CD2, CD3D, CD3E, CD3G, CD44, CD48, CD52, CD53, CD55, CD69, CD74, CDC42, CDC42SE1, CEMIP2, CENPC, CFAP20, CFL1, CHD1, CHD2, CHD3, CIRBP, CITED2, CLEC2D, CLK1, CMTM6, CNBP, CNOT6L, COMMD6, CORO1A, COX4I1, COX5B, COX6A1, COX6C, COX7C, CREBRF, CREM, CXCR4, CYCS, CYLD, CYTIP, DCTN6, DDIT4, DDX17, DDX18, DDX21, DDX24, DDX39B, DDX3X, DDX5, DEDD2, DEFA3, DHX36, DNAJA1, DNAJB1, DUSP1, DUSP2, DYNLRB1, EEF1A1, EEF1B2, EEF1D, EEF1G, EEF2, EIF1, EIF2A, EIF3A, EIF3E, EIF3F, EIF3H, EIF3L, EIF4A1, EIF4A2, EIF4B, EIF4G2, EIF5, ELF1, EMP3, EPB41, EPC1, ERH, ETS1, EVL, EZR, FAM107B, FAM133B, FAM177A1, FAU, FBL, FHIT, FNBP1, FNBP4, FOS, FOSB, FOXP1, FTH1, FTL, FUS, FXYD5, FYB1, G0S2, G3BP2, GABARAP, GADD45A, GADD45B, GAPDH, GCC2, GIMAP4, GIMAP7, GNAS, GNG5, GNLY, GOLGA4, GOLGA7, GOLGB1, GPBP1, GPR183, GSPT1, GSTK1, GTF2B, H1-10, H2AC6, H3-3A, H3-3B, H4C3, HBA1, HBA2, HBB, HERPUD1, HEXIM1, HIGD2A, HINT1, HLA-A, HLA-C, HLA-DRA, HMGB1, HMGN1, HNRNPA0, HNRNPA1, HNRNPA2B1, HNRNPC, HNRNPF, HNRNPH1, HNRNPU, HP1BP3, HSP90AA1, HSP90AB1, HSPA1A, HSPA1B, HSPA5, HSPA6, HSPA8, HSPB1, HSPE1, ID2, ID3, IDS, IER2, IFI6, IFITM2, IL1B, IL2RG, IL32, IL6ST, IL7R, ILF3, IRF1, ISG15, ISG20, ITGA4, ITM2A, ITM2B, JAK1, JMJD1C, JOSD1, JUN, JUNB, JUND, KHDRBS1, KIF2A, KLF2, KLF3, KLF6, KLRB1, KMT2E, LAPTM5, LBH, LDHB, LEPROTL1, LGALS1, LIMD2, LST1, LTB, LYZ, MAP3K2, MARCKSL1, MBNL1, MCL1, MGAT4A, MIER1, MORF4L1, MT-ATP6, MT-CO1, MT-CO2, MT-CO3, MT-CYB, MT-ND1, MT-ND2, MT-ND3, MT-ND4, MT-ND4L, MT-ND5, MT2A, MTDH, MYADM, MYC, MYCBP2, MYL12A, MYL12B, MYL6, MYLIP, MZT2B, N4BP2L2, NACA, NAP1L1, NCOR2, NDUFA12, NDUFV2, NFE2L2, NFKBIA, NIPBL, NKG7, NKTR, NOP53, NPM1, NR3C1, NR4A2, NSA2, NSD3, NSMCE3, NUCB2, NUCKS1, NUCLEOLIN, OAZ1, OSBPL8, OST4, PABPC1, PAK2, PARK7, PCBP1, PCBP2, PCM1, PFDN5, PFN1, PHF3, PIK3IP1, PIK3R1, PIM1, PIM2, PKM, PLAAT4, PLP2, PMAIP1, PNISR, PNN, PNPLA8, PNRC1, PNRC2, POLR1F, PPBP, PPDPF, PPIG, PPP1R10, PPP1R15A, PPP1R2, PRMT9, PRP4K, PRPF40A, PRR13, PRRC2C, PSAP, PSMB9, PSME1, PSME2, PTGER2, PTGER4, PTMA, PTPRC, RAB7A, RACK1, RBM25, RBM3, RBM38, RBM39, RBX1, RCAN3, REL, RESF1, RGCC, RGS1, RGS10, RGS2, RHOG, RHOH, RIPOR2, RNASET2, RNF125, RNF19A, RNF213, RNMT, RORA, RPL10, RPL10A, RPL11, RPL12, RPL13, RPL13A, RPL14, RPL15, RPL17, RPL18, RPL18A, RPL19, RPL21, RPL22, RPL23, RPL23A, RPL24, RPL26, RPL27, RPL27A, RPL28, RPL29, RPL3, RPL30, RPL32, RPL34, RPL35, RPL35A, RPL36, RPL36A, RPL36AL, RPL37, RPL37A, RPL38, RPL39, RPL4, RPL41, RPL5, RPL6, RPL7, RPL7A, RPL8, RPL9, RPLP0, RPLP1, RPLP2, RPS10, RPS11, RPS12, RPS13, RPS14, RPS15, RPS15A, RPS16, RPS17, RPS18, RPS19, RPS2, RPS20, RPS21, RPS23, RPS24, RPS25, RPS26, RPS27, RPS27A, RPS27L, RPS28, RPS29, RPS3, RPS3A, RPS4X, RPS4Y1, RPS5, RPS6, RPS7, RPS8, RPS9, RPSA, RSL1D1, RSRC2, S100A10, S100A11, S100A4, S100A8, S100A9, S1PR4, SAMSN1, SAP18, SARAF, SAT1, SBDS, SCAF11, SDCBP, SEC61G, SELENOK, SELL, SEPTIN1, SEPTIN7, SERBP1, SERF2, SERP1, SERTAD1, SET, SF1, SF3B1, SFPQ, SH3BGRL3, SLC25A3, SLC25A6, SLC2A3, SLC38A1, SLTM, SMAP2, SMARCA5, SMCHD1, SNRPB2, SNRPG, SNU13, SNW1, SOCS1, SOCS3, SON, SREK1, SRRM1, SRRM2, SRSF2, SRSF5, SRSF7, ST13, STAT3, STK17A, STK4, SUB1, SYNE2, TAF1D, TAGAP, TAGLN2, TAX1BP1, TBC1D10C, TCF25, TCF7, TERF2IP, TIPARP, TLE4, TLE5, TMBIM6, TMEM123, TMSB10, TMSB4X, TNFAIP3, TNFAIP8, TNRC6B, TOMM20, TOMM7, TPT1, TRA2A, TRA2B, TRAF3IP3, TRAT1, TRIR, TRMT112, TSC22D3, TSHZ2, TSPYL2, TTC3, TUBA1A, TUBA1B, TUT4, TXN, TXNIP, UBA52, UBC, UCP2, UPP1, UQCR10, UQCR11, UQCRB, UQCRQ, USP15, USP16, VIM, VPS13C, VPS37B, WBP11, XBP1, YBX1, YME1L1, YPEL5, YTHDC1, YWHAB, YWHAZ, ZBTB10, ZBTB20, ZFAND5, ZFP36, ZFP36L2, ZNF292, ZNF331, ZNF644

Column: Table_4.xlsx-Naive_CD8_diff-gene_name
Caption: Click here for additional data file
Genes (618): AAK1, ACAP1, ACTB, ACTG1, AKAP13, AKAP9, ANKRD11, ANP32B, ANXA1, APBA2, APRT, AREG, ARGLU1, ARHGDIB, ARID4A, ARID4B, ARID5A, ARL4A, ARL4C, ARL6IP4, ARPC3, ARRDC2, ATF7IP, ATM, ATP2B1, ATP5F1B, ATP5F1E, ATP5IF1, ATP5MC2, ATP5MK, ATP5PF, ATP5PO, ATP6V0E1, ATP8A1, ATRX, B2M, BAZ1A, BBLN, BBX, BCLAF1, BIN1, BIRC2, BIRC3, BPTF, BTF3, BTG1, BTG2, C12orf57, C1QBP, C1orf56, CA6, CACYBP, CALM2, CALM3, CALR, CAMK4, CAP1, CASP4, CCDC85B, CCL3, CCL3L1, CCL4, CCNI, CCNL1, CCR7, CCSER2, CD3D, CD3E, CD3G, CD48, CD52, CD53, CD55, CD69, CD7, CD74, CD8B, CD99, CDC42, CDC42SE2, CDV3, CENPC, CEP350, CFAP20, CHD1, CHD2, CHD3, CHD6, CHMP1B, CIRBP, CLEC2B, CLEC2D, CLK1, CMPK1, CNBP, COMMD6, COPE, CORO1A, COX4I1, COX5B, COX7A2, COXFA4, CREM, CST3, CST7, CTSW, CWF19L2, CXCR4, CYBA, CYCS, CYTIP, DAD1, DDIT3, DDIT4, DDX17, DDX18, DDX21, DDX24, DDX39B, DDX3X, DDX3Y, DDX6, DEFA3, DHX36, DNAJA1, DNAJB1, DUSP1, DUSP10, DUSP2, DUT, DYNLT1, EEF1A1, EEF1B2, EEF1D, EEF1G, EEF2, EIF1, EIF1B, EIF2A, EIF3A, EIF3D, EIF3E, EIF3H, EIF3K, EIF3L, EIF4A2, EIF4B, EIF4G2, EIF5, EIF5A, ELF1, ENO1, EPB41, EPC1, ERBIN, ERH, ETS1, EZR, FAM107B, FAM177A1, FAU, FBL, FBXO32, FIS1, FNBP1, FNBP4, FOS, FOSB, FOXP1, FTH1, FTL, FUS, FXYD5, FYB1, G0S2, G3BP2, GABARAP, GADD45A, GADD45B, GAPDH, GCC2, GEM, GGNBP2, GIMAP4, GIMAP7, GMFG, GNAS, GNLY, GOLGA4, GOLGB1, GPBP1, GPR183, GSTK1, GYPC, GZMM, H1-10, H2AC20, H2AX, H2AZ1, H3-3A, H3-3B, H4C3, HAX1, HBA1, HBA2, HBB, HCST, HEXIM1, HLA-A, HLA-B, HLA-C, HLA-DRA, HLA-E, HMGN2, HNRNPA1, HNRNPA2B1, HNRNPA3, HNRNPC, HNRNPD, HNRNPDL, HNRNPH1, HNRNPU, HP1BP3, HSP90AA1, HSP90AB1, HSP90B1, HSPA1A, HSPA1B, HSPA5, HSPA6, HSPA8, HSPE1, ICAM3, ID2, ID3, IDS, IER2, IER3, IFI6, IK, IL2RG, IL32, IL6ST, IL7R, ILF3, IRF1, ISCA1, ISCU, ISG15, ISG20, ITGB1, ITM2B, JAK1, JMJD1C, JOSD1, JUN, JUNB, JUND, KDM6B, KHDRBS1, KIF2A, KLF13, KLF2, KLF3, KLF6, KLRB1, KTN1, LAPTM5, LBH, LDHA, LDHB, LEF1, LIMD2, LITAF, LST1, LTB, LUC7L3, LYAR, LYPD3, MAP3K2, MBNL1, MORF4L1, MRPL33, MSL2, MT-ATP6, MT-CO1, MT-CO2, MT-CO3, MT-ND1, MT-ND2, MT-ND3, MT-ND4, MT-ND4L, MT-ND5, MTDH, MTRFR, MYADM, MYCBP2, MYL12A, MYL12B, MYL6, MYLIP, MZT2B, N4BP2L2, NAA16, NACA, NAP1L1, NBDY, NCOR2, NDFIP1, NDUFA11, NDUFA12, NDUFA6, NDUFS4, NDUFV2, NELL2, NFKBIA, NIN, NKG7, NKTR, NOP53, NOSIP, NPM1, NR4A2, NSA2, NSMCE3, NUCB2, NUCKS1, NUCLEOLIN, NUFIP2, OAZ1, OSBPL8, OXNAD1, PA2G4, PABPC1, PABPC4, PAK2, PCED1B, PCM1, PDE3B, PF4, PFDN5, PFN1, PHF3, PIK3R1, PIM1, PLP2, PNISR, PNN, PNPLA8, PNRC1, PNRC2, POLR1D, POLR1F, PPBP, PPDPF, PPIA, PPIG, PPP1R15A, PPP1R2, PPP2R5C, PPP4R3A, PRDM2, PRDX6, PRKCA, PRMT9, PRP4K, PRPF38B, PRR13, PRRC2C, PSAP, PSIP1, PSMB8, PSMB9, PSME1, PSME2, PTGER4, PTMA, PTP4A1, PTP4A2, PTPRC, RAB5IF, RAC2, RACK1, RAD21, RAN, RASA2, RBM25, RBM38, RBM39, RBM8A, RBMX, RBX1, REL, RESF1, RGCC, RGS1, RGS2, RIPOR2, RLF, RNF125, RNF138, RNF139, RNF166, RNF213, RNMT, RORA, RPL10, RPL10A, RPL11, RPL12, RPL13, RPL13A, RPL14, RPL15, RPL17, RPL18, RPL18A, RPL19, RPL21, RPL22, RPL23, RPL23A, RPL24, RPL26, RPL27, RPL27A, RPL28, RPL29, RPL3, RPL30, RPL31, RPL32, RPL34, RPL35, RPL35A, RPL36, RPL36A, RPL36AL, RPL37, RPL37A, RPL38, RPL39, RPL4, RPL41, RPL5, RPL6, RPL7, RPL7A, RPL8, RPL9, RPLP0, RPLP1, RPLP2, RPS10, RPS11, RPS12, RPS13, RPS14, RPS15, RPS15A, RPS16, RPS17, RPS18, RPS19, RPS2, RPS20, RPS21, RPS23, RPS24, RPS25, RPS26, RPS27, RPS27A, RPS28, RPS29, RPS3, RPS3A, RPS4X, RPS4Y1, RPS5, RPS6, RPS7, RPS8, RPS9, RPSA, RSF1, RSL1D1, RSRC2, RSRP1, S100A10, S100A4, S100A6, S100A8, S100A9, S100B, S1PR4, SARAF, SAT1, SATB1, SBDS, SCAF11, SEC62, SELL, SEPTIN7, SERF2, SERP1, SERTAD1, SET, SF3B1, SFPQ, SGK1, SH3BGRL3, SLC25A3, SLC25A5, SLC25A6, SLC2A3, SLC38A1, SMAP2, SMC3, SMCHD1, SNRPA1, SNRPB, SNRPD2, SNRPE, SNRPG, SOD1, SON, SPOCK2, SPTY2D1, SREK1, SRGN, SRP9, SRRM1, SRRM2, SRSF11, SRSF5, SRSF7, SSR2, SSR4, ST13, STAT3, STK17A, STK17B, STK4, SUB1, SUN2, SYAP1, SYNE2, SYNRG, TAF1D, TAF7, TAGAP, TAGLN2, TAX1BP1, TBC1D10C, TCF25, TCF7, TERF2IP, TIMP1, TIPARP, TLE4, TMA7, TMBIM4, TMBIM6, TMEM123, TMSB10, TMSB4X, TNFAIP3, TNRC6B, TOMM20, TOMM7, TPT1, TRA2A, TRA2B, TRAM1, TRIM38, TRMT112, TSC22D3, TSPYL2, TTC3, TUBA1A, TUT4, TXNIP, UBA52, UBB, UBC, UBE2D3, UPP1, UQCR10, UQCRB, UQCRQ, URI1, USP15, USP16, USP3, USP34, UXT, VIM, VPS13C, VPS37B, WHAMM, XBP1, YBX1, YBX3, YME1L1, YPEL5, YTHDC1, YWHAB, YWHAZ, ZBTB1, ZBTB10, ZC3H15, ZFP36, ZFP36L2, ZNF292, ZNF331, ZNF644
